Source: Rummagene, which extracts columns of genes from supplementary tables. Genes are given as human symbols even where the study used another organism, and not in the table's order.

Genes (50): ACTR3B, ANLN, BAG1, BCL2, BIRC5, BLVRA, CCNB1, CCNE1, CDC20, CDC6, CDH3, CENPF, CEP55, CXXC5, EGFR, ERBB2, ESR1, EXO1, FGFR4, FOXA1, FOXC1, GPR160, GRB7, KIF2C, KRT14, KRT17, KRT5, MAPT, MDM2, MELK, MIA, MKI67, MLPH, MMP11, MYBL2, MYC, NAT1, NDC80, NUF2, ORC6, PGR, PHGDH, PTTG1, RRM2, SFRP1, SLC39A6, TMEM45B, TYMS, UBE2C, UBE2T
Column: 12859_2024_5715_MOESM2_ESM.xlsx-Sheet1-Gene_Name

Paper: PMC10908178
